Paper: PMC6513070
Source: Rummagene, which extracts columns of genes from supplementary tables. Genes are given as human symbols even where the study used another organism, and not in the table's order.

Column: pone.0215452.s004.docx-0-Relationship_from_molecule_s
Caption: methyltransferase O (TRMO), unc-5 netrin receptor B (UNC5B), and Wnt family member 10A (WNT10A). **S3 Table**  Relationships of molecules of Figs 3 and 5.(DOCX)  Click here for additional data file
Genes (77): KLF5, LAMA1, TEPSIN, GMPS, TRIM40, TOP2A, LGR4, SIAH2, ADORA2B, FRY, NEO1, GSTZ1, ENAH, TLR2, TP53, DCTN6, CTNNB1, POU4F1, IFNG, FGF18, SLC24A3, KMT2D, NCAM1, CDKL2, ARHGAP28, FRS2, PROM1, FGFBP1, ALKBH5, HNF4A, NTN4, PDGFA, BABAM2, OGA, AP4B1, PRDM1, APP, ISL1, PARD6G, MAG, SPP1, DUSP10, TNF, MAZ, GDA, RIMS4, SEMA6A, RPS13, EIF2A, DSCAM, PODXL, TRMO, TGFB1, UNC5B, GPR87, OPCML, SLC39A6, DCK, HEPH, SERPIND1, LRRN1, LAMA3, SERPINB8, CMTM3, CAV1, AP4S1, NUMB, ROBO1, RTN4R, MGAT3, PPARG, ERBB2, THY1, BRINP1, HNRNPA2B1, DCC, ADORA3
